Paper: PMC10282757
Source: Rummagene, which extracts columns of genes from supplementary tables. Genes are given as human symbols even where the study used another organism, and not in the table's order.

Column: fonc-13-1168143.pdf-1-Paralog1
Genes (28): MAGOH, CREBBP, PTDSS1, STAG1, SMARCC1, SMARCA2, SLC16A1, VPS4A, DDX3X, HDAC1, FAM50A, CSTF2, DNAJC15, ENO1, RBM26, RPP25, DDX5, NXT1, EIF1AX, ZFX, UBB, ARID1A, COPS7A, ASF1A, SREBF1, ME2, VRK1, LDHA

Column: fonc-13-1168143.pdf-1-Paralog_2
Genes (28): EP300, RBM27, DDX3Y, HDAC2, COPS7B, SLC16A3, SMARCA4, ZFY, SMARCC2, PTDSS2, MAGOHB, RPP25L, DNAJC19, LDHB, CSTF2T, VPS4B, ENO2, VRK2, STAG2, NXT2, UBC, DDX17, ARID1B, FAM50B, ASF1B, SREBF2, EIF1AY, ME3
